Paper: PMC12499455
Gene lists read by software from the paper's tables and supplementary files (Rummagene). Names were converted to human gene symbols, whatever the organism studied; row order is not kept.

Column: ADVS-12-e17205-s001.docx-0-Gene
Genes (7): CCL2, CD274, IL6, CXCL10, IL10, IDO1, CXCL9
